Paper: PMC9057148
Gene lists read by software from the paper's tables and supplementary files (Rummagene). Names were converted to human gene symbols, whatever the organism studied; row order is not kept.

Column: RA-010-D0RA06846B.nxml--Gene_name
Caption: with high degree for a total of 15 target proteins. These 15 target proteins (**Table 3**)  Features of Cyclocarya paliurus's protein–protein interaction networkPTGS2VEGFACASP3PPARGSTAT3NR3C1MAPK14ESR1KDRPIK3CACYP19A1IL2ARPTPN1PPARA
Genes (33): FABP2, F2, HMGCR, NR3C1, SHBG, PIK3CA, AR, PPARA, PPARD, PTPN1, VDR, NOS2, CNR1, AKR1B1, IL2, CASP3, FGF2, MAPK14, NR1H4, HSD11B1, CYP19A1, IKBKB, PTGS2, SCD, ESR1, VEGFA, PTPRF, STAT3, PPARG, KDR, ACP1, HSD11B2, FABP4

Column: RA-010-D0RA06846B.nxml--Gene_symbol
Genes (15): PTGS2, KDR, MAPK14, AR, PPARG, PIK3CA, STAT3, NR3C1, VEGFA, PTPN1, CASP3, PPARA, IL2, ESR1, CYP19A1
